Gene lists read by software from the paper's tables and supplementary files (Rummagene). Names were converted to human gene symbols, whatever the organism studied; row order is not kept.

Genes (12): ACO1, FUS, HNRNPA1, IGF2BP1, MBNL1, NONO, PABPC1, PTBP1, QKI, RBMX, SRSF1, TIA1
Column: AJA-21-618.nxml--Target_genes_and_miRNAs_of_seven-lncRNAs
Caption: **Supplementary Table 1**  The seven-lncRNAs-associated target genes and miRNAs using online toolsGeneFUSIGF2BP1QKISFRS1TIA1ACO1HNRNPA1RBMXMBNL1PTBP1PABPC1NONO

Paper: PMC6859658
